Paper: PMC9403330
Source: Rummagene, which extracts columns of genes from supplementary tables. Genes are given as human symbols even where the study used another organism, and not in the table's order.

Column: DataSheet1.docx-2-T2DM_Protein
Caption: Click here for additional data file
Genes (8): MTNR1B, AKT1, PRKACA, GCGR, STAT3, PPARA, INSR, PPARG

Column: DataSheet1.docx-4-T2DM_Protein
Caption: Click here for additional data file
Genes (10): PPARG, GCGR, MTNR1B, EP300, PPARA, STAT3, AKT1, PRKACA, KCNJ11, INSR

Column: fphar-13-978741.nxml--Gene
Caption: normalized to the range of 0–1. This value becomes the weight of a protein. **Table 2**  Protein weight normalization resultsINSAKT1TCF7L2KCNJ11UBCPPARGGCGRINSRIAPPSOCS3EP300PPARAWFS1APOEFOXO1STAT3PTHCTLA4MTNR1BPRKACASOD3
Genes (21): PTH, TCF7L2, UBC, GCGR, KCNJ11, PRKACA, EP300, INSR, PPARA, SOD3, IAPP, PPARG, AKT1, STAT3, CTLA4, WFS1, FOXO1, APOE, MTNR1B, SOCS3, INS
